Source: Rummagene, which extracts columns of genes from supplementary tables. Genes are given as human symbols even where the study used another organism, and not in the table's order.

Genes (333): ABCB1, ABCB11, ABCC1, ABCC3, ABCG2, ABL1, ACVR1, AHNAK2, AIP, AKT1, AKT2, AKT3, ALK, ANKRD26, APC, APOBEC3A, APOBEC3B, ARID1A, ARID1B, ARID2, ASXL1, ATIC, ATM, ATR, AURKA, AURKB, AXIN1, AXIN2, B2M, BAP1, BARD1, BCL2, BCL6, BLM, BMP4, BMPR1A, BRAF, BRCA1, BRCA2, BRIP1, BUB1B, CALR, CARD11, CBL, CBLB, CCND1, CCND2, CCND3, CD79A, CD79B, CDC73, CDH1, CDK4, CDK6, CDK8, CDKN1C, CDKN2A, CDKN2B, CDKN2C, CEBPA, CEP57, CHEK1, CHEK2, CIC, CREBBP, CSF1R, CSF3R, CSMD1, CTDNEP1, CTNNB1, CTR9, CYLD, DDB1, DDB2, DDR2, DICER1, DIS3L2, DNMT3A, DPYD, DROSHA, DUSP10, EBF1, EGFR, EIF3H, EML4, EP300, EPCAM, EPHA3, EPHB1, EPHB4, ERBB2, ERBB3, ERBB4, ERCC1, ERCC2, ERCC3, ERCC4, ERCC5, ERCC6, ERG, ESR1, ETV6, EWSR1, EXT1, EXT2, EZH2, FAH, FANCA, FANCC, FANCD2, FANCE, FANCF, FANCG, FANCI, FANCL, FANCM, FAT1, FBXW7, FGFR1, FGFR2, FGFR3, FGFR4, FH, FLCN, FLG, FLI1, FLT3, FOXL2, FOXO1, FRS2, FUBP1, G6PC1, GAB1, GATA2, GATA3, GFI1B, GLI1, GLI2, GNA11, GNAQ, GNAS, GREM1, GSTP1, H3-3A, H3C2, HDAC2, HIF1A, HMBS, HNF1A, HRAS, IDH1, IDH2, IDO1, IGF1, IGF1R, IGF2R, IKZF1, IL7R, ITK, JAK1, JAK2, JAK3, KDR, KIF1B, KIT, KMT2A, KMT2C, KMT2D, KRAS, LAMA5, LMO1, LRP1B, MAP2K1, MAP2K2, MAX, MDM2, MDM4, MEN1, MET, MITF, MLH1, MPL, MRE11, MSH2, MSH3, MSH6, MTHFR, MTOR, MTRR, MUC16, MUC4, MUTYH, MYB, MYC, MYCL, MYCN, MYD88, NBN, NF1, NF2, NFE2L2, NFKBIA, NHP2, NKX2-1, NOP10, NOTCH1, NOTCH3, NPAT, NPM1, NRAS, NSD1, NT5C2, NTHL1, NTRK1, NTRK2, NTRK3, NUDT15, OR5T1, OTX2, PALB2, PARP1, PAX5, PBRM1, PDE6G, PDGFRA, PDGFRB, PDPK1, PHOX2B, PIK3CA, PIK3CB, PIK3R1, PIK3R2, PINK1, PML, PMS1, PMS2, POLD1, POLD3, POLE, POT1, POU2AF3, POU6F2, PPM1D, PPOX, PRCC, PRF1, PRKAR1A, PTCH1, PTCH2, PTEN, PTPN11, PTPRD, RAB27A, RAC1, RAD21, RAD50, RAD51C, RAD51D, RAF1, RB1, RECQL4, RELA, REST, RET, RHBDF2, RHPN2, RICTOR, RIT1, RNF213, ROS1, RRAS2, RTEL1, RUNX1, RYR1, SBDS, SDHA, SDHAF2, SDHB, SDHC, SDHD, SEMA3C, SERPINB3, SETBP1, SETD2, SF3B1, SH2B3, SHH, SHOC2, SLCO1B1, SMAD4, SMAD7, SMARCA4, SMARCB1, SMO, SNCAIP, SOD2, SOS1, SPRED1, SPRTN, SRC, SRSF2, SS18, STAT3, STK11, SUFU, SUZ12, TCF12, TENM3, TET2, TGFBR1, TGFBR2, TINF2, TMEM127, TP53, TPMT, TRIM37, TSC1, TSC2, TTN, TXNDC15, TXNDC16, TYK2, U2AF1, UGT1A1, VHL, WRN, WT1, XPA, XPC, XRCC1, XRCC3, YAP1, ZNRF3
Column: jkms-37-e59-s001.doc-0-Gene
Caption: analysis, which was designed to cover 335 target genes at the Samsung Genome Institute (**Supplementary Table 1**)  Supplementary Table 1Targeted gene list of PedSCAN panel

Paper: PMC8860767
